Paper: PMC4676070
Gene lists read by software from the paper's tables and supplementary files (Rummagene). Names were converted to human gene symbols, whatever the organism studied; row order is not kept.

Column: srep18189-s9.xls-SREP-15-19990-s09-Unnamed_3
Caption: Supplementary Table S8b
Genes (745): JPH2, SEC61B, RASD2, SCG2, RBM14, SST, HTATSF1, PHIP, SLC28A2, KIF13B, MXRA5, NOL12, BSN, EPRS1, RBM5, RLF, F2R, MESD, KIAA1671, C5AR1, C1orf116, TMOD3, CAV1, YRDC, KRTCAP3, MVP, PACSIN2, CTNNB1, MED13, ZNF703, CYS1, PRKG1, NSRP1, CAPS, RBM27, EIF4EBP2, MACC1, HIVEP2, MMP15, STK10, CBR1, CSRP1, TMEM63A, GOLGA1, OBI1, TBX2, SPIN1, DUOXA2, GAL, DIP2B, PCBP1, PAK2, SSB, BNIP5, JCAD, PRPF38B, ARHGEF35, MFAP1, SRFBP1, ITGA5, ARX, C11orf96, RCC2, ACTBL2, HMX3, PDLIM3, IFIH1, H1-5, GJA1, EMILIN3, CNP, PNN, FOXK1, WFS1, DKC1, NELFB, HSPB8, HYCC2, DACT3, RAD9A, TTN, KRT18, UNC5CL, SH3RF1, ULK1, PRH2, LAD1, RB1, WASL, STT3B, LMOD1, CRK, NPM1, ZRANB2, NOB1, RNF20, ARHGAP35, DNAJC8, HCLS1, H2AX, G3BP2, PPP1R10, REM2, CA9, TBXA2R, MICALL1, PLPP3, RPLP2, SH3PXD2B, S1PR3, NCKAP5, C6orf141, INF2, ELK1, TPPP, SCAMP2, FAM110A, DENR, CD2AP, IL10RB, SMAGP, S100A6, CLDN3, UBE2E3, SH3BP1, NUCLEOLIN, MYL7, TCEAL3, NFIL3, CDR2L, CPSF1, CEBPE, PARP4, MAP1B, GJB1, H1-3, TLE1, KRT16, CDCA8, NIFK, PLEC, LRPAP1, CALD1, EPB41L2, RBM20, CHRM2, FER1L6, TMEM163, RNASEH1, SGPP1, FRA10AC1, TRIP6, PHF2, FOXQ1, RCSD1, TSLIG2, GPR39, NPY, NOPCHAP1, MEPCE, TRAK2, DCAF16, ZDHHC20, NBN, ZNF844, MDN1, ADAM17, FCER1G, ANKS1A, VSIG2, SPON1, TMEM115, MYL10, ITPKA, MSN, PKHD1, TEX264, RACGAP1, LPP, OLFM4, ELOA, FDX1, GREM2, BMI1, LMTK2, JUND, ZC3H3, ANTXR1, PDLIM7, IRF2BPL, HBA2, TMEM35A, DIDO1, DSG3, KCNK12, RBBP5, FASN, SASH3, PRKCB, SMARCA5, ZFR, RALBP1, RAB10, HNRNPUL2, RRAGC, KIF4A, ARL6IP4, PALM3, SNX9, KRT17, PRPF3, JUN, ARHGAP21, AKT1S1, BORCS7, H4C5, PRKAA2, FUBP3, SCN7A, SMARCC1, EIF4B, SIPA1L3, DAP, SYNPO, PRAG1, PIGR, UTP18, NUCB1, LCK, PURA, FOXO3, YJU2, SLC16A2, KDF1, SRSF6, HNRNPH1, TRARG1, MUC6, CARD11, ZNF268, RPP38, PRRC2A, CGN, SLC20A2, PHACTR2, TMEM200A, CPA6, SPATS2, EVA1B, TMEM100, MBD1, MAP3K20, FBL, ERBIN, EI24, SSRP1, FLNC, ETV3, HMGN1, RGS10, NCAPG, DEK, BRD4, REEP4, SPEN, SMIM24, MARCKSL1, MYO1F, ATN1, AIF1, DNAJA2, KCTD12, EFHD2, BRIP1, MBOAT2, CDH10, FRK, EZHIP, COIL, ARHGEF16, STARD9, FAM171A1, FTSJ3, SPRR1A, ITPR3, HMGCS1, THRAP3, CDC42EP2, ALS2, LRWD1, CLIC5, ZFYVE16, TSR3, IGF2BP3, TRAFD1, GCG, PEBP1, AHNAK, ARAF, NIBAN1, MYLK, CNN1, SET, CFAP65, CAPZB, CEBPB, DAG1, PRKCI, MARCKS, LYST, PRKAB2, DNAJB4, ARFGAP2, SNCG, COL6A1, ANKRD11, CCDC86, EEA1, HIRIP3, ESF1, CTNNA3, BLOC1S3, SV2B, CDS2, CASKIN1, PRPF38A, DDX51, KRT1, PENK, GAREM1, CDCA2, ANKRD35, ALPI, NUCKS1, LILRB4, IRS2, ICE1, CTTNBP2NL, SYNPO2, UCN3, CA2, ATP13A3, FLNB, OSBP, FAM174B, MYL5, NKAP, RBM25, CHORDC1, DES, OSMR, SND1, SLC51B, KDM1A, PSIP1, H1-4, GAS2, SOWAHA, PLCL2, DSC2, EFCC1, PLEKHA4, MAPK6, C12orf43, HEXIM1, STK39, MTOR, HNRNPA0, PKDREJ, MUC13, MAST3, RBM12B, ANKS4B, GSTP1, KPNA3, DDR2, LTV1, ADAMTSL1, EEPD1, CAVIN2, HMGN4, PLEK, TACC1, LEMD3, CNOT12, CCKAR, GREM1, PLN, GPR183, ARFGEF1, SLC8A1, VGF, MCM6, ZC3H4, DDX60, CBX8, IQGAP2, TAGLN2, MISP, MCM3, KHSRP, NKTR, JADE3, HSPB1, PLEKHA1, SCG3, MYO6, CAV2, CHD2, ASAP2, PPFIBP1, PIEZO1, CEND1, CHD7, ANK2, SLC7A11, CSMD2, SEC63, MTDH, LRRC47, VIM, TMEM184B, SPAG1, CCP110, MICAL3, PGRMC2, MCM3AP, C3orf70, PTPRCAP, SPTBN1, CALML5, ERCC5, IRS1, DOCK1, ZC3HAV1L, SCAF1, NOP58, MS4A10, IGF2BP1, CDH11, MAP3K2, UCHL3, C16orf54, TUSC2, RAB11FIP5, IL17RA, ITPR2, PDLIM5, ASCL2, KANK4, HSPB6, CANX, TSC22D4, COA5, BCAS1, PABIR1, GTSE1, STATH, SUPT16H, RANBP2, SORBS1, TMEM51, ZBTB7A, PRKAR2B, SNTA1, YWHAZ, NES, HSPA4, RBBP8NL, ZNF318, TMEM119, ZNF532, TXLNG, SCG5, KMT2B, SYK, PARP1, GPRASP2, HSP90AB1, PTGDR2, BAIAP2L1, JUP, IL1RAP, JPH1, CCNL1, PTEN, RAB2B, SDC1, UNC93B1, MCAM, GATAD2B, KRT23, ZNF579, APPL1, INSM1, ABCA1, CBX3, TNS4, EPN3, SLC7A4, SLC4A1, FBN1, PRRG1, RGL2, RBL2, CIT, CKAP4, ZC3H8, TLN1, PPID, MAPK1, AKR1C3, GCC2, FHL1, COL15A1, LCP1, ITGA4, TAX1BP3, MAP4K2, EIF5B, HMGXB4, SCAMP3, DTX3L, DSG2, ITGB1, YTHDC2, KIF23, KLF2, ZC3H11A, GALT, TOMM34, BHLHE41, COPG1, CCDC6, SLC30A1, CAMSAP3, POLR2A, CST3, SLC6A14, HMG20A, CLDN12, PDE3A, RPP25, ADNP, CDC20, COG3, BAG3, UBE2J1, ZNRF2, SEC22B, N4BP1, MRPS14, SURF6, UTRN, LGALS1, RNF11, PRKCE, EHBP1L1, ANP32A, ASF1A, S100A9, CLMN, MLF2, BEND3, ACBD3, CHGB, ARID3A, AHSG, GATA5, BICRAL, NRIP1, CIC, HSP90B1, LZTS2, NUFIP2, MKI67, SLC2A4, RAB44, CENPF, RTN1, HERC1, GPRIN2, SYT13, PPP1R13L, TRAPPC10, PPP1R3G, PLIN1, AKAP17A, SH3RF3, LARP7, MAP2K2, RPS6KA3, RNF113A, AHDC1, ARFGEF2, FBN3, MYO1G, SETD1B, KRT20, SOWAHB, CLNS1A, CHGA, CUL4A, MAGEC2, POP1, SPN, KIF11, SYNM, PANK1, AKAP11, BECN1, NAB2, EIF2S2, S100A11, TOP1, GBF1, ATP10B, PRKCA, LAT2, DOCK6, RRAD, BCL9, C9orf152, FBN2, MAPRE1, GNG12, MCOLN1, MLPH, VAV2, SACK1E, H3C13, CD2BP2, MUC17, BMS1, CBLB, DOCK2, GOLGA3, FAM117B, CCDC43, IGF2R, WDR75, ERMAP, EEF2, PDAP1, ERICH1, PSD4, STK38, CARTPT, EIF5, MYO5B, SORBS2, EIF3M, MCM2, AKAP6, RAB23, C6orf132, NOC2L, GSK3A, SHROOM3, ADCY2, GFI1, IRF2BP1, NUDC, EEF1G, CHRM3, MTUS1, CHAMP1, BOD1L1, IWS1, GPR34, GRK2, ATAD2, PML, DYNC1LI1, CAVIN1, SACK1B, MTCL1, DHCR7, VTN, MTSS2, ZBTB21, GARRE1, RFLNA, RAC1, BCAM, SNTB1, SRSF9, DOCK5, DNAJC1, CLDN2, FAM234B, TRA2B, CDHR2, JUNB, CORO2A, ARHGEF17, MYH9, MINDY4, UBAC1, PLEKHF2, CARHSP1, CDC42EP4, SRRM2, MAD2L1, BAD, KALRN, CGNL1, RAB11FIP1, POLR1F, H1-10, DNAJA1, SMIM13, PDZD8, SLC12A6, CHD6, EMD, RPRD1B, DIP2C, MED1, EEF1B2, CEBPZ, G3BP1, NOTCH2, HRH1, MFHAS1, SCD, GPRIN3, APBA1, GPRC5A, PLEKHG1, LIG1, HSPG2, BUB1, CCDC9, LRP1, CRACR2A, HTT, EIF4EBP1, RASEF, CASZ1, DNAJB9, NECTIN1, SVIL, ALDH1A1, IGFBP5

Column: srep18189-s10.xls-SREP-15-19990-s10-Unnamed_3
Caption: Supplementary Table S8c
Genes (88): COL1A1, ELANE, LIFR, CLCA1, MRC1, TMEM63A, LAMB3, BPIFB2, CTSC, BPIFB1, ISLR, SUSD2, DPEP1, LYVE1, UGT2B15, LAMA5, CDH17, ATP4B, APCS, CHGB, GALNT5, TSPAN6, CHST4, GGH, EFNB2, ADGRG7, CEACAM8, OLFM4, TNXB, PIGR, CPM, C6orf58, CPA3, IFI30, MUC17, GGT7, SCG2, SEL1L, LAMA1, COL1A2, NUP210, PSAPL1, STS, FMOD, THBS2, AZU1, THBD, GCNT1, C1QA, THBS1, CTSL, COL6A2, ANPEP, B4GALNT3, GUCY2C, GLA, AOC3, DPP4, PLXNC1, CPVL, GAA, COL15A1, SI, RNASE6, TNN, UST, FGFRL1, MUC6, PLBD1, CHST3, TCN1, LRP1, CASR, FUT9, SCG3, C1QTNF2, SLC5A5, SFRP4, MUCL3, CMA1, FRZB, SULF1, COL6A1, LAMB2, SBSPON, ACE2, COL5A2, MEP1A

Column: srep18189-s8.xls-SREP-15-19990-s08-Unnamed_3
Caption: Supplementary Table S8a
Genes (2423): PSD3, SLPI, DSC2, GALE, GIMAP7, AXIN1, RCN1, NEU1, NAALADL1, CTSK, TYMP, SPINT2, MYH1, ARF4, CBLC, POLE2, TAF3, GNG5, EPDR1, IDI1, NAT2, PDE2A, FGA, PRAP1, PPP1R14D, SSR4, ARFIP1, APH1A, SDK1, MEIS2, CLC, FASTKD1, SCD, ALDH1B1, ARFGAP1, ZNF668, UHRF1, RCOR2, BUB3, NCCRP1, UXT, CYB5A, WDR4, FYB2, NCSTN, CYP4F12, SLC26A6, TUBB4B, TPSB2, DDX21, DENND1C, ANGPTL6, FCGR3A, PLEC, GYPA, PHGDH, BPI, SLC11A2, GDAP1, ITGA5, GCG, SLC9A4, COL6A1, LPCAT2, ASPRV1, P4HA1, APOC1, GSDMA, TAF8, NUDT8, RPS25, NAV2, HERC5, ITGAL, SLC9D1, TAP1, CD8B, STS, FBP2, CAPS, UQCC1, LYPLA1, DNAH1, BEST2, WDR6, SI, SYNM, PDIA4, MATN2, KRCC1, GPC4, LRTM3, B3GNT7, DXO, CBR1, GDPD3, CIP2A, ZNHIT6, NOP2, SSNA1, MGP, PDGFRB, CMBL, CASP1, RBBP4, WDR70, TMED3, MRPS14, OGFOD1, THBS4, SURF6, ERGIC1, ATF7IP, PSME1, NECTIN2, HMGCS1, FAHD2A, PITRM1, THBS1, CDC123, FADS2, JHY, ZAP70, IL17REL, LIPK, ZNF326, SGCE, DPEP1, GPRC5C, INSM1, FNDC1, LRIF1, MON1A, SLC38A7, EPHA2, SP110, CCDC117, EEF1E1, PTGS2, MRGBP, PRXL2B, CALML4, OSBPL2, GAST, FLNC, PSEN1, GAR1, AKR1C4, SYNGR3, NDC80, OGN, CCDC126, NTS, EDIL3, CES1, CFAP57, SERPINB5, MPO, RNASE3, WNT11, GNG11, TYROBP, IKBIP, BAIAP2L1, RILP, MYBBP1A, LACTB2, CAMK1, DPT, GALC, CPA3, DSP, MT1E, CMC4, POLE3, PDZD2, DCTPP1, RNASE1, KRT19, ERN2, A4GNT, QSOX1, TCHH, SAPCD2, RETN, NUGGC, LAMP1, COL28A1, S100B, TPT1, CCNL1, CNTRL, SMC2, CST1, GPX2, LTBP3, SGK2, DPP4, RRAD, DHCR7, CT45A3, EEIG1, PID1, BCL2L1, RSL1D1, EML1, THBS2, RRAS, FBN2, GOLIM4, LRRC17, AGR3, C1orf116, SYT1, TAGLN2, CLRN3, KDM5B, ANXA10, CD48, P4HA2, MCM4, RARRES1, ACTN1, HLTF, FSD1L, RNMT, WFDC2, CDH19, LIN54, OSCP1, SDC2, IGF2BP2, ANO7, GDF15, FERMT2, UROS, ABCB10, TMOD1, BPIFB2, PPP1R35, ALG5, CRIP1, DENND1B, COL1A2, PTN, FAM9B, TNN, NOTCH3, COX7A1, VILL, NAA20, KIF23, TM4SF4, UBAP2, NQO1, PRKCA, HMCN1, PLCXD3, CPA2, GNA11, CEP350, RPS9, LXN, ITGA6, KANK4, PRTN3, BAIAP2, PPP1R12C, MOXD1, TMEM127, UGT2B17, CRACR2A, HSPB8, S100A2, VAT1L, MUC13, FHL2, CEACAM5, MYL6B, SLC4A4, TXNIP, CORO2B, POF1B, IFITM3, ZC3H12D, CKMT2, LRRC58, ZNF804B, MMP8, CASP7, ROGDI, SLC25A5, PTGS1, CD180, IFI16, VAMP8, RRP12, HID1, ATP10B, PMFBP1, HSPA12A, CHGA, SARM1, LIAT1, LEFTY1, H4C5, RGN, SLC9A8, DQX1, DNAJB5, PGAM4, EDNRB, CTSL, CIB1, BCOR, EHD2, C6orf132, SYK, EEF2K, ST8SIA3, CCDC40, SLC2A1, LIPA, CST6, TBC1D12, MUSTN1, CTSD, IGLL5, NID1, RAB20, DOCK3, ASAP2, GINS1, MUC4, ZNF706, ADA, DCLK2, RRM1, SPRR1A, PEBP1, FANCM, PROM1, GCA, SYCP2, AHSA1, USP54, CD276, TAGLN3, POLR1B, RABAC1, PLAU, LYAR, PYCR1, CENPV, ALDH3B1, ISG15, PI3, ZNF709, ZNF780B, IFI30, RUNX1, MTAP, GPRASP1, SGO1, IGFBP5, SLC15A3, ETHE1, ZZZ3, UGT2A3, SUPT3H, ADAMDEC1, BAG3, CD164, MLPH, CD8A, RBP1, SULT1C2, SLC52A2, B3GNT6, ZG16B, SYNPO2, OSBPL7, TMEM176B, TK1, RPA1, CXCL5, PLEK2, C1QTNF7, GPR155, GKN2, PLXNC1, PMVK, MACO1, HSP90AB1, HSF1, UNC93B1, CST4, GPX3, PARVA, CKM, TOMM20, CMC1, TRAP1, ENPP6, SRD5A3, XRCC5, MDK, H3-4, ZNF622, MIPEP, PROX1, CENPF, SNRNP35, CSTA, RAB42, NCF4, HEPHL1, MMP11, ARID3A, SNRPE, OCLN, FUT8, TMPO, ERMP1, PSME3, ME1, PTPRN2, GFRA3, ATP4B, ITIH5, HSPD1, DEFA3, CPEB4, MVK, MTSS1, REG4, TFCP2L1, AKR1C3, ORMDL1, LTBP2, ISLR, STOM, FER1L6, FNBP1, COL4A5, GMPR, ITGA9, APOE, CLOCK, SMTN, HSPA1B, ICAM3, LPP, CD38, EPB41L4B, CPLX2, NOP16, PYROXD2, PAPSS1, PEX16, EZR, EBI3, ECHDC3, ITPKB, TMEM63A, ETNK1, SOX8, DYNLL1, CCL19, WDR87, STAT1, RPL24, CSRP3, NIN, PGC, DCLK1, ELOVL6, F13A1, CTSB, BICDL2, CIRBP, UGDH, RAPGEF4, PKIB, RPL23, ITGA11, UGCG, TBC1D4, PRAM1, TBC1D7, MOCS2, GNPDA1, LGALS4, COL7A1, PACSIN3, PRG3, ZCCHC17, GCH1, COL21A1, PLIN1, HM13, SLC25A1, GLA, SLC35F6, TMEM230, GFUS, SLC27A3, IL4I1, MYEF2, GREM2, GSDME, CD3D, MIS18BP1, ASPHD2, SNTB1, DEFA4, RASSF6, SLC44A1, MICALL1, OTULINL, FMO5, ALOX5AP, CEP44, S100A11, S100A6, FGG, C5AR1, WWOX, CDA, COXFA4L3, RNASE4, EFNB2, TNIP2, NHLRC3, SLIRP, TPX2, SLC2A10, DEFA1B, ENPP7, U2AF1, ATP2B4, NTN4, SEC16A, PACSIN2, LCN2, FABP1, RIC8A, CHMP1B, PALLD, ERICH5, EPB42, OLFM4, PTPRCAP, MTREX, CHD7, MAD2L1, PTS, CENPB, PPP1R3D, FANCD2, STARD10, ADCY7, ASPM, TMEM59, TRIM6-TRIM34, NGDN, MEIS1, CYRIB, CCDC9B, CD9, PDLIM7, IGF2BP3, TRIM9, HNF1B, MBOAT2, YOD1, MANSC1, CRPPA, MMP24, TSPAN18, ZNF629, COL4A2, IFIT3, JMJD6, SDS, SLC50A1, HOXD12, GCNT1, BCHE, ADAMTSL1, ANGPTL2, RHOJ, SLC7A5, ATP7B, GSN, KIF3C, UBXN4, HBA2, FDX1, SMIM7, HAX1, TMCO1, ARPC1A, NCAPH, TEX14, CIAPIN1, DEGS2, PRND, PTAR1, HTRA1, KIF20B, VSIG2, CAMK2B, NFU1, DPYSL3, SMYD1, L3HYPDH, GTF2F2, GTF3C2, CCNB2, CCL21, ENG, AIF1L, PSMB9, NPC2, HSD17B2, ST6GAL1, ERH, MCAM, OLFML2A, MYO18B, SLC12A9, DAD1, RAP1GAP, MUC1, PPT1, METTL1, ENTPD5, RNASE6, S100A1, CHD4, ABCD1, KDELR1, PNKD, LOXL2, PSCA, NMNAT1, AHCY, KIAA0825, R3HDM4, SELENBP1, GNB4, NUDT21, WIPI1, RPA3, CAPN9, HSPE1, CLTB, COBLL1, ALDH3A1, HBP1, LHPP, KIF11, GGT7, MCM6, CD59, ANXA3, MAP7D2, MYL3, PRKCE, MIA3, ARMC9, ADGRG1, ASAH1, PRR14L, TXNDC5, TERF1, TUBB1, KHDRBS2, MRPS12, TUBB4A, TKT, AQP5, GYS2, ABHD13, API5, TES, RRS1, SLC23A2, SRPRB, OCIAD2, METTL2B, SLC17A5, TNFRSF11B, GP1BB, FAM169A, IFIH1, STX19, EHD1, JAM3, TBC1D31, SEC63, FMOD, DMD, VGF, NSD1, FCER1G, HSPG2, SBSPON, NPM1, SLC38A1, TGM2, TP53I11, PLAAT2, COL4A3, TPM1, PRSS2, CLDN4, MGLL, LLGL2, GFPT1, LBR, GUCY1B1, ZNF280C, LIG1, TTPA, FUT2, TPM4, SLC1A5, SPINK1, TMEM35A, TRMT6, CLIC3, SERPINH1, PROZ, VSTM2L, MYRIP, THAP4, MIMS1, TGFB1I1, GALNT4, FEN1, PSME3IP1, PCSK9, DDX60, C16orf89, TRPV4, DHRS11, RHBDD1, CYB5R2, ESYT1, APCDD1, OGFR, LIMCH1, PENK, GSTM3, RAB3A, PTX3, KLK11, TRIP13, SORBS2, PHYHD1, ATP8A1, SYNC, LGMN, CCL28, CYP4F22, MRM1, ACLY, MX2, FCF1, ANKRD54, CHP1, RNF13, ALDH18A1, PTER, FRMD4B, BCAM, PDE4A, HGSNAT, SERINC5, SKAP1, GOLM1, EFCAB6, TMEM160, SEC11C, PLOD1, GALK2, MYH7B, EFCC1, FTL, GPX8, SPTA1, SMN2, MED20, ANKH, FAM133A, ITGB2, NAT10, PITX1, DDAH1, HP, DYNLL2, FGFRL1, YBX2, BPIFA1, ADH7, HMGCS2, HLA-DQA2, LILRB5, COX20, OLFML3, NOL11, GLIPR2, BST1, SPCS1, STEAP1, CD99, PDZK1IP1, CEACAM6, ELAPOR1, ZNF716, PTRH1, STAU1, CXCL14, IP6K1, LAMA5, TPM2, ZUP1, VNN1, MMP9, SLC35A1, ATP6V1C1, FBLN1, GPD1L, MASP1, NEGR1, EIF5B, DNAJC10, TTC39A, PKM, CBX8, CAPZB, SOSTDC1, SMYD4, SSPN, PRKAA2, ANKS3, SLC12A2, BTN2A1, PDLIM3, MAP6, PLXDC2, ALPI, MLLT10, IFIT1B, MRPS24, CSGALNACT2, LYRM7, ITGA1, PLPP6, ARFGEF3, SFRP1, STC1, TGFBI, OAT, CERS4, NOXO1, PHLDA1, SACS, ABCA4, SGCB, MRAS, DUOX2, PPP4R3A, PTPRJ, POLQ, ADH1B, SLC19A1, KIF4A, FAM3B, MCFD2, SPARC, CCDC149, CTAGE9, PCSK2, DNAJB4, PECR, LGALS2, HLA-DRA, APOB, PSAPL1, S100A7, HSPA6, ULBP2, RFLNA, ACAT2, CEACAM8, PGM2L1, PHC2, SH3BGRL2, SYT2, SLC20A1, LRATD2, VWA5B2, H1-5, WNT5A, SLCO2A1, UTP18, CD55, TBC1D30, POLR2H, RAE1, CANT1, GAL, SNRPD1, CCDC18, LPCAT3, ERICH6B, TLR7, GM2A, KLK6, NPTN, PRG2, LTBP1, EPM2A, CNGA1, ITM2B, PNPLA4, ACAD11, S100A4, ECH1, DDX10, CSRP1, C6orf58, SLC6A1, CHI3L1, SCD5, FLNA, MME, FBLN2, TMPRSS15, HMOX1, ST18, SRI, ABCA2, HDAC6, LSP1, SLC22A23, EEF1G, CCR10, RTL5, GSTA5, CAMP, OXR1, ANO2, TCEAL3, PDLIM1, BGN, CCDC69, LAPTM4A, IRAG1, SLC27A2, CNNM4, H2AJ, ADAMTSL4, NUSAP1, RCC2, VWA3B, LSS, FABP2, NSUN2, GALNT5, CAMKK2, POPDC2, EXTL2, LY6D, TPPP3, ADRM1, TPCN1, FBXW11, NEDD9, UGT2B15, IYD, PIK3AP1, ENTPD8, SLC35B2, RPL22L1, SLC43A2, SERPINI1, WRN, HLA-DRB1, WFS1, HEXB, SACK1E, IL1RN, FGFR3, CA3, TMOD2, CMYA5, HOXC5, BORCS8, ARHGAP4, ECT2, SEC14L2, UBE2C, SH3BGR, RDH12, RFK, SLC2A5, RAB5IF, RPL36A, BIRC3, CACNA1B, TMT1A, GGTLC1, SRFBP1, MYH13, ESF1, SYT7, DCXR, LGALS7, ITPR3, DPY30, SPART, BOP1, CD44, SRPX, ATP8B1, IFIT1, COL6A2, GAL3ST2, COL3A1, KLB, CLDN5, LCP1, RPF2, SLC35E2B, AQP1, APOBR, SUCO, LDHAL6A, PLEKHO1, POMK, PF4, AAMDC, CPXM2, P2RX4, PLOD2, FSAF1, GLUL, CMPK1, NPW, MACROD2, MGST2, TMEM63C, PMP2, ITLN2, CLDN7, HMGB3, CYCS, SLC37A3, P3H4, KLK10, DUOXA2, MTURN, PTPRO, GNAO1, RAC2, RIPK4, NCAPG, PHAF1, SVIL, GUSB, GGT5, LY6G6C, ILK, L1CAM, GLI2, KANK2, REEP6, SPINK4, FDFT1, ANLN, HSD11B2, SH3BGRL3, FRZB, RAB27B, DMBT1, XDH, ANP32E, CXCL13, TFF2, HMG20A, MRC2, WNT2, EBP, MYL9, TM7SF3, SERPINE2, TP53I3, SLC29A3, GSTP1, NOLC1, TNNT1, MSMO1, ANTXR2, MAP1B, ITGA2B, SCN7A, MS4A1, CEACAM7, SAE1, SERPINA10, COLEC12, NRIP1, AK5, EFEMP2, TSEN15, C6orf89, ACAT1, RNF149, CRYAB, CTSE, CXCL17, HPCAL4, ADAM28, FN3KRP, PCSK1N, CDHR5, CCNB1, CHRAC1, AADAC, HOXB1, DEFA5, ARMCX3, ENPP2, EMILIN3, MFAP4, AKR7A3, PTGDS, INMT, RAB13, STEAP4, CYBB, BST2, C11orf58, OGFOD2, ZNF732, UTP25, ARSL, RAB10, C19orf12, PHF12, NPM3, GRAMD1B, BPIFB1, MXRA5, GAL3ST4, EPSTI1, ASPA, CASZ1, B4GALT4, RNF167, MAP3K10, ITGB1, CDK1, PDE3A, JTB, TNFAIP8, P3H1, CCAR2, CAPN6, TGM3, WDTC1, PAQR8, EBNA1BP2, NUCKS1, MCM7, PDIA5, SNRNP27, CAVIN3, PIK3CG, LRRTM4, RPP25, REPIN1, TSPAN8, AHSP, PLIN2, HSPB7, TMEM38A, CBFB, B4GALT5, MTHFD1L, CAVIN2, FAHD2B, STX3, PARP14, LAGE3, ZNF428, RPLP2, VDAC1, SLC37A1, ZNF236, ALCAM, CRIP2, ZNF300, TSPAN15, PDRG1, SQLE, GGH, TET1, FAM114A1, RAB3B, CASP3, OLFML1, KRTDAP, IGFBP3, GUCY2C, HLA-A, HAT1, UPK1B, CTSC, FA2H, CRYBG3, DHCR24, SPP2, SCARB2, DHPS, SLC4A3, APCS, TXN, PTK6, AOC3, PPP1R12A, PBX1, TMPRSS2, ANXA13, ADD3, NID2, PAG1, VWA2, PLD3, IGFBP2, VWA3A, INA, ACOX2, SMG8, GRPEL1, MYSM1, RNASE2, ELN, HAPLN1, SLC5A1, LPCAT1, ADH1A, NOTUM, GPRC5A, RELCH, CCDC86, SUSD2, TSPAN1, EXOC3L4, CMA1, IDO1, ALDH1A3, GCKR, LSM14B, CKB, AFMID, CTBS, HSPB1, TPD52L2, LYRM1, MX1, NANOGNB, ASMTL, CPXM1, SSB, HNRNPDL, CLU, PPID, HEXIM1, NHSL3, STBD1, USP3, MKI67, ALDH1A1, BCAR3, FBP1, LYSMD2, S100A12, CAV2, RDH16, EEF1A2, ERAP2, MYO1C, COL10A1, RPS19, KRTCAP2, FBXL22, LIMS2, PBK, C11orf96, TNXB, ANPEP, MMP2, SDHC, ALKBH3, NAP1L1, ADA2, HNRNPA2B1, TTC9C, GOLT1B, SLFN11, PLEK, BID, MVD, TRIM28, SCPEP1, GRN, UPF3A, C2CD2L, RAB3C, TCHP, GGT6, RERG, SFRP4, SECISBP2, KCTD12, SEL1L3, PON1, TFB2M, MECP2, PRUNE2, TPK1, AGMAT, NPY, MZB1, COL12A1, PGA3, FTH1, EIF1AY, COLGALT1, ENAH, SH2D3A, PMPCB, SFN, MRPS16, ZBED8L, SLMAP, BLNK, TOMM34, CADM3, IQGAP2, ZCCHC3, CLDND1, SLC38A2, PI16, ADH5, UGT1A8, CARD9, PLEKHA1, ITPA, PLAT, LRRC31, PLA2G4F, MYO5C, LRP5, AIF1, TSPAN6, VIP, STMN1, LMAN1, P4HB, TMEM163, PCDH7, LRRC15, ABCG2, RPL32, DECR2, C8B, TC2N, LDLR, SLCO4A1, CLIC6, CDS1, HYAL1, PARP16, VAV1, GRAP2, NEXN, SIGLEC14, ABHD11, LDHD, FXR1, RPL15, FBN1, GNG2, MFGE8, PRKCI, GCNT3, LYVE1, GBP6, NT5E, CALHM5, OMD, NAB1, TMEM106B, KCNV2, SYNCRIP, MAN1A1, AACS, UBE2L6, PCSK1, CTSA, CRTAP, CYP27A1, SORD, STK32C, TLN2, VKORC1L1, ITGB6, YIF1B, CYP2S1, CCNE1, PARD6B, UFC1, C2CD4D, FHL1, APOL3, GLS, HELLS, ARHGAP15, RTN2, MAMDC2, TONSL, EMC1, NPL, GNA12, SYTL1, FAXC, SCN8A, TFF3, GATA6, LATS2, NT5C3A, CPE, SCARA5, SCGB1A1, POGLUT2, TOP2B, PRELP, CNN1, LAMC1, MMRN1, CYP1B1, TMEM164, TTK, PCM1, S100A3, RBX1, TM9SF4, GRAP, SERPINB9, JCHAIN, PLSCR4, S100P, MARVELD2, CTSG, ADSS1, DSG2, EMP3, HBG1, CRISP3, PARVG, CALML5, ANKRD24, RPTN, DHFR, RIN3, ERG28, NCS1, FAM177A1, AKAP12, PSMB5, FOLR2, BACE2, RCN3, PLXDC1, OAS2, ZNF524, CA1, KRT34, HAGH, MRC1, MCM2, SMPD3, SDR16C5, WDR55, SLC4A11, BAX, SST, COL11A2, GALNT8, FABP3, RPAIN, PLAC8, NUF2, RB1, CYP2C18, SFXN2, KRT80, PGM5, SMPDL3B, IRAK1, SCG2, TFF1, FBXO2, PLBD2, AMPD1, HBS1L, ITLN1, LAMC2, NPC1, RPL7L1, OXCT1, PSTPIP2, RPL29, RBM12B, SYCP1, PAICS, FMN1, PLAUR, HNRNPC, ADISSP, SLC10A7, GLRX, FSTL1, CHST5, ZNF248, EXTL3, NKX6-3, ZNF14, AKR1B10, NSD2, KIF22, RETSAT, ITGA7, CCDC148, HDGF, HDIP1, MARCKSL1, CACNA2D1, MAOB, ADIRF, SNRPD2, NUDT1, TIMP3, PFN2, PLIN4, PSMC2, SPTBN5, LZTS1, PRNP, C1D, PPP1R14A, BMP1, GPD2, ANXA9, REEP4, GSTA4, NAMPT, SLC44A3, DNAJA1, HSD17B6, KRT17, UAP1L1, DEPTOR, LGALSL, TIMP2, KCTD3, FOS, KBTBD3, PLBD1, MID1, MAP3K4, CLEC11A, MLIP, AGAP2, GALNT7, PER1, PON3, JAM2, FHL3, SIGLEC7, TMEM41A, WDR12, ANKRD27, MAPT, SPN, ATXN7L3B, PDIA2, PCLO, CSE1L, PLA2G2A, RNASET2, BAG2, MCF2L, MAP3K20, MIS12, PPP1R1A, SPATA18, TCOF1, GPR180, FABP4, HTRA3, PCNA, ETFB, TRA2B, UCHL3, AMN, GPT, CAMK2G, CD163L1, SMPX, ZDHHC20, FCN2, EFEMP1, PPM1G, ACTN2, VSNL1, SGSM1, MMP1, MGAT3, COL6A3, REG3A, C2orf69, CTNNAL1, TRPM4, GON7, CLEC3B, FLNB, NCAM1, EMILIN2, SMOC2, FRMD4A, ANKRD31, SOD2, CD82, LAMB3, ZNF346, TMC2, CINP, CXCL12, PPP2R2B, TBC1D2, KLK1, UCN3, ZNF117, CCDC12, PHLDA3, SASH1, RBM39, TBC1D1, ANHX, ATRAID, PRKCB, ABHD2, CCDC191, SH3BGRL, MYO7B, YBX1, NCF2, ST6GALNAC1, WDR26, NEFL, CCSER2, IFT88, GDA, UBE2T, RBM42, SNCG, CTNNA1, TPP1, MMP12, RAB3D, PDCD2L, AS3MT, ARL8B, GALNT12, ADAM15, DCAF13, VWA1, CORO1A, PTGIS, ACTB, IRF2BP2, CHAF1B, PES1, ATP1B3, MNDA, SERPINB1, SULT1B1, ANKRD11, HLA-DMB, ACP5, CA9, MKNK1, ABI3BP, DOK3, CHGB, CAV1, SPRR3, KPNA2, MANF, GC, VCAN, EVL, SLX9, GINS3, EPHX1, LMTK3, MEP1B, PAM, RAB25, RACGAP1, PSMB6, MRPS17, MAN2B1, SKIL, REN, PLCD1, ZG16, RGS12, CYB5R1, KRT23, TPPP, ADAM10, CA2, BRIX1, PLEKHA7, RRBP1, PGM3, STX16, CA8, LUM, GINS4, SET, BCAS2, TGFB2, TMEM214, QPCT, ING3, CRABP2, MSMB, PEPD, TRIM16, CEP295, CFL1, MMP14, HBZ, C9orf152, ITGB4, EIF4EBP1, TOP1, CBX3, GZMM, SDC1, LRWD1, AKNA, SLC29A1, THY1, SHH, CCDC66, GPA33, CT83, HBD, COL1A1, TRMT61A, SLC25A4, ENTPD2, LRRC59, PNMA1, S100A14, HTATSF1, PFKP, SKAP2, SLC6A14, FHL5, MYH3, GALNT1, SYTL4, HSPA14, GHRL, LAMP2, CD99L2, CAPN8, SLC6A19, CLDN3, RHOBTB3, F11R, CARNMT1, ZNF507, XTBD1, GJA1, LUC7L3, CYB561, DUSP3, JPT1, VCL, ZNF185, CDH17, ACTG2, NIPA2, RENBP, GK2, TACSTD2, SCG5, CLUL1, MIGA2, LMOD1, TXNDC12, SLC4A1, TPBG, FKBP14, HSPB6, HNRNPU, IL1R2, SGSM3, COL8A1, EGFL7, LSAMP, HEG1, GNL3, CALML3, TOMM6, SPON2, GK5, ZNF708, CDH1, DCAF16, WNT2B, PLA2G4C, DUS3L, PRCP, HMGB2, CFTR, DERL3, PAFAH1B3, PBLD, ATP4A, F3, STXBP1, TKFC, ACE2, ACOT7, LGALS3BP, ASRGL1, DGKA, RPS7, BNIP5, CYP51A1, FUCA2, XPO5, LAMA4, ABHD5, MBP, PIGR, SOD3, MT1H, ARMC10, MSR1, SH2D4A, COL6A5, PREB, OBSCN, SNTA1, CGREF1, PDXDC1, ELANE, NT5DC4, RAB11FIP1, LCP2, LRPPRC, FASTKD2, TSPO, TNKS, DNAH5, MFSD1, MAPK14, CYBA, HMGN4, MT-CO2, SGCD, SLC4A7, ESRP1, SULT2B1, TRIP6, RTF2, ROR1, GNS, FHIT, CCDC170, PC, FPR1, PTMA, CPB1, VSIG8, EPCAM, CD81, LRPAP1, SLC49A4, ANXA6, CTNNB1, SPAST, MGAT5, GJB1, MFAP2, SLC35A3, FLOT2, FBLN5, FGF12, MOGAT2, TNS1, RPS27, ATP6V0C, DARS1, ATP13A2, XXYLT1, SLC16A3, PGLYRP1, RECK, AGTRAP, SLC2A3, VRK1, PRKDC, MYO5B, MPZL2, ILKAP, TINAGL1, SLC44A2, DNAH3, NFKBIZ, ATPAF1, ZNF91, CALB2, AMY1C, SMYD3, SLC43A1, SMR3B, MMP23B, ADHFE1, SERPINB10, RAB31, AMACR, ACOT8, GTF2F1, GLIPR1, PPP1R13L, LCN1, ALDOB, CA4, HSD17B4, NKD1, MIA, SGPL1, PTTG1IP, HSPA9, OTC, TMT1B, GIP, ZNF318, HEPH, CTSS, ANTXR1, NDRG4, TMSB4X, PLCG2, PADI4, GLMN, CLPP, PLCL1, FKBP10, CSPG4, HVCN1, GLG1, BYSL, NAGLU, DNAJB1, SCAMP2, CPVL, GIMAP4, CHCHD4, SMIM24, CYBRD1, AMT, TM9SF2, PLK1, DCD, MAGI1, VAPB, DSG3, HSPBP1, HSD11B1, SULT2A1, DMKN, EPB41L1, NIBAN1, ASS1, SCRN1, GUF1, AIMP2, HPGD, TMEM45B, ADH1C, CHL1, GAMT, SF3B4, PLPP3, KCNB2, PSMB10, UNC5B, B4GALNT3, TRIM39, ITPKA, ZSCAN4, RASGRP2, PLTP, TCN1, ITGA3, RFTN1, BCO1, MAGED2, ASPN, SHROOM3, HBQ1, MACC1, SNRNP70, IGFBP7, CDKN2A, WDR5, HAAO, MYOC, AOC1, PRX, RAB11FIP3, TPD52, TCL1A, ARFIP2, CALD1, REG3G, FBN3, SLC5A4, ASAH2B, ZNF778, AKR1B1, PSME2, FMO3, UBA1, MANBA, MBD2, MPZ, TGFB1, PLOD3, AGA, MYO1E, ZNF254, CDCA8, AGR2, SDC4, BIN1, VAMP7, APOBEC2, TSPAN13, INTS3, UBL3, PHYHIPL, SIAE, GNG7, FUBP1, CFAP221, COCH, FRMD6, TGM4, TGOLN2, BCAS1, POLI, FBXO6, MTTP, PDCL2, PDZK1, RAB19, LAMB2, PKN3, CCL24, CDHR2, GALNT3, RHBDL2, MSRB3, CFD, CD68, AGPAT2, HBB, SLCO2B1, ROMO1, BPNT2, NUP42, BICDL1, MUC6, CALU, PYCARD, VSIG4, SCGN, COL5A3, KIAA0408, FBLN7, INF2, PCK1, OASL, AK4, FCGR3B, SLC9A1, PDK4, FUOM, PKP1, LAMA1, FAM241A, TIMP1, KITLG, DES, PTGR1, SCIN, PRKG1, HNRNPUL2, IREB2, CLGN, LAD1, CDC42EP2, GID8, EMP2, MUCL3, MUTYH, CHDH, EMB, TTC17, PLA2G15, CD63, SULT1E1, LSG1, POLRMT, RSU1, PLAC9, SEMA4C, TMPRSS4, C1QTNF5, RHPN2, PARP9, PDZD7, LPAR1, SPEG, COL14A1, TMEM128, GNG12, CEP57L1, NKRF, DHX32, LDHB, GLB1, AZU1, RAB23, RAP1A, ANXA1, ARHGEF16, SOX9, F10, NEBL, NDUFAF4, PIK3C2G, SCG3, GAP43, SLC27A6, BBOF1, PPP1R1B, IGF2R, BCAT2, DDX49, MTCH2, FABP5, S100A8, BAG1, PGA5, GSTA3, CA13, IRF4, CD36, VAMP5, CD46, SPON1, CD4, FANCI, MIMS2, NAGA, PWWP3B, IDH1, DRC9, FUT3, RTN1, FUT9, MCM5, GPX1, MCMBP, JCAD, AGPS, YWHAZ, TIMM8B, TTC22, GKN1, MYH11, ARHGAP10, CCL25, MEP1A, BCAS3, TENT4B, ITGAM, TLN1, SMARCC1, PDCL, AHNAK, TFRC, SULF1, GK, RIGI, TCEA3, PLP1, MYLK, RPS19BP1, LRRC32, PRKAR2B, IFNAR2, TESPA1, JPH2, SLC7A6, SBSN, RHBDD2, GREM1, CHST4, TRIM29, FCN1, SSR3, EPS8L1, TXNDC9, MYL10, H3-5, MRFAP1, DDX60L, HEXA, TESC, FDXR, EPX, GPC1, JUP, PLCD4, TDRKH, DEFA6, CA6, YBX3, MAP10, HSDL1, TTYH3, SH2D3C, B3GNT8, TXLNG, WHR1, CXADR, BTBD9, LDHAL6B, GSTA1, EEF2, TACC2, TAPBP, BRI3, ROBO1, LYPD3, ZNF490, MRGPRF, SLC38A5, REM2, ATP6V1G1, LIMS1, TNC, PIP, PRG4, CLN5, LPIN2, S100A9, ZNHIT3, LRRIQ3, DROSHA, WIPF3, ARHGDIB, RAB9B, LRATD1, RAI1, TMEM51, BUD31, NLRP2, FGB, ARHGAP25, LYZ, VSIG1, NOMO1, HSP90AA1, SSC5D, FAM221A, PSAP, MAGEC2, CACNB2, SLC25A35, SDF4, KDELR3, CPS1, SMDT1, SLC5A5, REG1A, CWH43, CREG1, CLDN18, FAM50B, FYB1, GCOM1, MMP3, FSCN1, NNMT, RAB2A, MFHAS1, EIF1B, RASA4, MUC17, IFRD1, FADS1, SLC39A11, KHK, HK2, RHOQ, EFHD2, ZC3H6, ELAPOR2, MAGOH, NME1-NME2, FAM3D, ZNF429, IER3IP1, NUCLEOLIN, JPH1, IMPA1, ALOX5, HNRNPA1L2, KLHL42, RBP2, CARTPT, DCN, TMEM97, SERPINB6, EPHB3, LCAT, CA5B, MMGT1, POLR1G, MFAP5, NCK2, KRT7, CKAP4, DBH, CXCL2, GIPC1, HELZ2, CIT, CMPK2, SUCLG2, COL17A1, PDE4D, TMC5, XPO4, GALNT6, MXRA7, CDH13, CAVIN1, ZNF804A, TAGLN, GNL2, IFIT2, NUDT15, NTM, FABP6, DUT, OAF, NOC3L, PODN, CNTN1, WDHD1, SLC3A1, SETD1B, RNFT1, SDHAF2, MAPKBP1, COXFA4L2, CPSF7, SIGLEC1, SAAL1, MUCL1, MYL6, CLCA1, ABAT, ROR2, TSPAN33, NT5DC3, AKAP19, BCAT1, GRB7, DGKD, UPP1, DPP6
